Paper: PMC9179423
Gene lists read by software from the paper's tables and supplementary files (Rummagene). Names were converted to human gene symbols, whatever the organism studied; row order is not kept.

Column: cancers-14-02654.nxml--Training_Set
Caption: increased mRNA levels and six were significantly downregulated (Figure 5C, Table S14), summarized in **Table 3**  Expression of the 42 selected mRNA tested in the excised CRC tissuesExpression 2CCNA1CCND1CCND2CCND3CCNE1CDK2CDK4CDK6CDKN1ACDKN1BEGFEGFRFGFR1HRASKRASPIK3CAPIK3R3TGFB1TGFB3TGFBR2BADBAXBCL2BCL2L1BIDCREB1E2F3SMAD4STAT1CDH1CTNNB1FN1PDGFCPDGFRBVEGFCMAPK3SHC1IRS2TSC2MMP2TLR2MDM2
Genes (8): PIK3CA KRAS CDKN1A ERBB2 BAG1 TYMS CXCR4 PTEN

Column: cancers-14-02654.nxml--Validation_Set
Genes (9): PLAU CDKN1B CDH1 TERT BAX TP53 ESR1 VEGFA EGFR

Column: cancers-14-02654.nxml--Gene
Genes (42): E2F3 STAT1 BID PDGFC KRAS CCNA1 IRS2 CTNNB1 MAPK3 MDM2 VEGFC BAD MMP2 CDKN1A TLR2 CDK2 SHC1 BCL2 FN1 SMAD4 CDK6 CCND2 BAX PIK3CA TGFB1 EGF CCND1 CDH1 TSC2 CCNE1 PIK3R3 CCND3 TGFB3 CDK4 BCL2L1 FGFR1 TGFBR2 CDKN1B HRAS EGFR PDGFRB CREB1
